Paper: PMC8050920
Source: Rummagene, which extracts columns of genes from supplementary tables. Genes are given as human symbols even where the study used another organism, and not in the table's order.

Column: 12915_2021_1011_MOESM7_ESM.xls-工作表1-Additional_file_7_Table_S6_The_list_of_differential_expressed_genes_in_OA-patient-derived_monocytes_after_CRP_stimulation
Caption: were significantly upregulated (fold change > 1.5, p < 0.05; Fig. 5c; Additional file **7**)  Additional file 7: Table S6. The list of differential expressed genes in OA-patient-derived monocytes after CRP stimulation
Genes (1216): ABCD4 ABCG4 ABCG5 ABHD12 ABHD14A ABHD15 ABI3 ABLIM2 ABTB1 ABTB2 ACACB ACO2 ACOT11 ACOT7 ACOT9 ACP5 ACSBG1 ACTL10 ACTL6B ACTMAP ADAD2 ADAM15 ADAMTS12 ADAMTS2 ADAMTS5 ADAMTS7 ADAMTSL1 ADARB2 ADCY3 ADCY4 ADGRG2 ADISSP ADRA2A AGAP1 AGAP3 AGAP4 AGFG2 AIMP2 AIPL1 AK7 AKAP13 AKNA ALAD ALAS1 ALDH1B1 ALDH9A1 ALDOC ALPG ALPP AMHR2 AMZ1 ANAPC11 ANGPTL6 ANGPTL7 ANK1 ANK2 ANKRD13B ANKRD24 ANKRD55 ANKRD6 ANKRD9 ANO1 ANO7 ANO9 ANP32B ANPEP ANXA11 ANXA6 AP1B1 APC2 APOB AQP12A AQP12B AQP2 ARHGAP17 ARHGAP39 ARHGDIA ARHGEF12 ARHGEF25 ARHGEF37 ARHGEF4 ARID1B ARID4A ARK2C ARPC1B ARPC3 ARPC4 ARSA ASB18 ASGR1 ASIC3 ASPHD2 ASPSCR1 ASTL ASTN2 ATAD3B ATAD5 ATF4 ATOSB ATP1A3 ATP1B3 ATP5MC3 ATP6AP1 ATP6V0E1 ATP6V0E2 ATP6V1D ATP6V1H ATP8B2 ATRX AURKB AURKC AVPR2 B3GAT2 B9D1 BACH2 BAG1 BAGE4 BAGE5 BAK1 BANP BASP1 BBS7 BCAM BCAP29 BCAS3 BCCIP BCL7A BCLAF1 BECN1 BEST3 BEST4 BHLHE23 BICDL2 BKGD BLACAT1 BLMH BMI1 BMP8B BRSK2 BSCL2 BSPRY BUB1B C10orf88 C11orf42 C14orf132 C14orf180 C2orf81 CA5B CACNA1I CADPS CALHM3 CALM3 CALU CAMKV CAMSAP2 CANX CAPRIN1 CAPZA1 CARD16 CARMIL2 CARMIL3 CARS2 CASKIN1 CASP14 CASP5 CASP8AP2 CAST CASTOR1 CATSPER1 CATSPERG CAVIN1 CBLL1 CBX2 CBX4 CCDC117 CCDC144A CCDC157 CCDC166 CCDC170 CCDC177 CCDC183 CCDC200 CCDC24 CCDC28A CCDC68 CCDC71 CCDC71L CCDC87 CCL25 CCN4 CCP110 CCR1 CD14 CD2 CD209 CD274 CD300E CD63 CD74 CD82 CD84 CDC25A CDC37L1 CDC40 CDC42 CDC50A CDC6 CDH24 CDHR2 CDK5R1 CEACAM6 CEBPD CELA1 CENATAC CENPF CEP120 CEP131 CEP162 CEP44 CERCAM CERS1 CFAP184 CFAP91 CFP CGB1 CGB7 CHAF1A CHD1 CHKA CHML CHMP5 CHRD CHRNA1 CHRNG CHST3 CHST5 CIRSR CITED2 CKB CLCA2 CLDN5 CLDN9 CLEC11A CLEC2L CLU CMC2 CNN1 CNNM2 CNRIP1 CNTNAP1 COCH COG7 COL18A1 COL4A1 COL4A2 COL4A6 COPRS COPS2 COPS8 COQ3 CORO6 COX4I2 COXFA4 CPEB3 CPM CPNE9 CPSF7 CPTP CRAMP1 CRTAC1 CSF2RB CSMD2 CSNK2B CSRP1 CST3 CT45A2 CT45A3 CTAG1A CTAG1B CTCF CTNNA1 CTSO CTTNBP2NL CUL2 CXCR5 CXorf38 CXorf51A CXorf51B CYP11B2 CYP2A7 CYP2B6 DAND5 DAZAP2 DCAF1 DCAF11 DCXR DDB2 DDX31 DDX51 DENND5A DEPDC5 DGCR6 DGCR6L DGKE DGKH DHFR DHX15 DIAPH2 DIO3 DLST DLX3 DMBT1 DMKN DMRTC2 DNAH1 DNAH11 DNAH2 DNAJB12 DNAJC15 DNAJC28 DNM1L DOCK4 DOCK6 DOHH DOP1A DPYD DRC2 DSCAML1 DSG4 DSTYK DTX2 DTYMK DUOX2 DUSP5 DUSP7 DVL2 E2F3 EFCAB9 EFNA1 EFNA2 EIF2S1 EIF3E EIF4A1 EIF4H ELP1 EMD EMP3 ENG ENTPD8 ENTREP1 EPB41 EPB41L4B EPHA2 EPPK1 EPS8L3 ERAP1 ERBB2 ERBB4 ERGIC1 ERGIC3 ETS1 ETV2 ETV4 EVPLL FAIM2 FAM131C FAM167B FAM171A1 FAM171A2 FAM184B FAM220A FAM227A FAM78B FANCC FANCG FASTKD4 FBN2 FBXL6 FBXO31 FBXO48 FBXW10 FBXW5 FCAMR FCHSD2 FCSK FDXR FER1L6 FFAR2 FGD3 FGF2 FIGNL2 FKRP FLCN FLRT2 FNBP1 FNDC10 FNDC4 FNTA FOLR3 FOSL2 FOXD4L4 FOXM1 FOXR1 FOXRED2 FPR2 FREM3 FRMD4A FRMD4B FRMPD4 FSTL5 FTSJ3 FUOM FUT7 FYTTD1 FZD3 G3BP1 G6PC1 GADD45B GAGE1 GAL3ST4 GAPDHS GAPVD1 GAREM2 GATAD2A GDAP2 GDF6 GDF7 GFRA4 GGA3 GGT5 GGT7 GJB2 GJD3 GLA GLB1 GLIS3 GLT8D1 GLTP GMFB GNA12 GNB1 GNG4 GNS GOLGA5 GOLGA6C GOLGA6D GOLGA6L9 GOLIM4 GPD1L GPR108 GPR148 GPR4 GPX1 GRAMD1A GRB2 GREP1 GRID2IP GRIK4 GRK4 GRM5 GRN GTF2A2 GTF2B GTF2IRD1 GTF3A GTF3C1 GUCY2D GYS1 H2AC25 H2BC12 HACE1 HAND1 HAP1 HAVCR2 HCAR1 HCN4 HDAC1 HDGF HK1 HLCS HMGB2 HMGB3 HMGN1 HMMR HNF4A HNRNPAB HNRNPDL HNRNPH2 HOMER2 HOXD11 HRH4 HS3ST3B1 HSD11B1L HSD17B1 HSP90AB1 HSPA1L HTR6 HYDIN IAH1 ID2 IDH2 IFT88 IGDCC3 IGF2R IGFBP3 IGFBP5 IGFBP7 IGSF21 IHH IKZF1 IL10RA IL17RC IL18R1 IL22RA1 IL2RA IL31 IL4I1 IL9R IMPDH2 IPPK IQCJ-SCHIP1 IRAK1 IRGC IRGQ ISG20 IST1 ITGA5 ITGA6 ITGAD ITGAE ITIH5 ITPK1 ITPKA IZUMO1 JAK2 JAK3 JCAD JPH4 JPT1 JTB KANK3 KANSL1 KCNG1 KCNK4 KCNK7 KCNQ2 KCTD10 KCTD12 KDM1A KDM7A KHDC1 KIAA1671 KIF12 KIF13B KIF17 KIF18A KIF18B KIF4B KIF5B KIF7 KLC2 KLC3 KLHDC4 KLHDC8B KLHL27 KLK10 KLK7 KPNA2 KPNA7 KRT36 KRT75 KRTAP2-1 KRTCAP2 KTN1 KYAT1 LAMP5 LARP1 LAT LBX2 LDAF1 LDLRAD2 LEFTY2 LENEP LENG1 LGI3 LGR4 LHX8 LLGL2 LMAN2 LMO1 LPIN1 LRBA LRCH4 LRP10 LRP3 LRRC19 LRRC24 LRRC3 LRWD1 LTBR LTC4S LTK LY6E MAD2L2 MADCAM1 MAFA MAGEC3 MAGEL2 MAGT1 MAP1A MAP3K6 MAP4K1 MAPK6 MAPK8IP3 MAT2B MB21D2 MCCC1 MCEMP1 MCF2L MCM5 MCM9 MCOLN2 MDM2 MED18 MEGF6 MEIOB METRNL METTL8 MFSD6L MGLL MILR1 MMP11 MMP14 MORF4L1 MORN1 MORN3 MRM1 MRPS5 MSLN MSN MTAP MTG1 MTMR10 MTO1 MTUS2 MUC20 MYBL2 MYC MYL12B MYO18B N4BP2L2 NAA16 NAIP NANOS2 NANS NBEAL2 NBPF12 NBPF15 NBPF8 NCCRP1 NCDN NDRG2 NDUFA11 NDUFB1 NDUFB8 NECAP2 NEFL NFATC2 NFKBIE NIBAN3 NINJ1 NKPD1 NKX2-1 NLN NLRC4 NLRP2 NLRP9 NME1 NOC4L NOL6 NOP9 NOS3 NOTO NPAS2 NPIPA7 NPIPA8 NPPB NPTX1 NPTXR NR0B2 NRDE2 NRP1 NT5C3A NTAQ1 NUBP1 NUDT13 NUDT3 NUP153 NUP160 NUP188 NUP98 NUPR1 NXNL1 OAZ2 OBSCN OLFM1 ONECUT2 OPRD1 OPTN OR13D1 OR1B1 OR8B2 OR8B3 ORC4 OSGIN2 OTUB2 P4HA1 PAAF1 PABPC1L PAG1 PAGR1 PAMR1 PANK3 PAPPA PARD3B PARP1 PAX7 PCDHA6 PCDHB12 PCDHGA12 PCDHGB4 PCDHGC3 PCDHGC5 PCMTD1 PCNX1 PDCD10 PDCD2 PDE4B PDE6B PDIA4 PDK3 PDK4 PDLIM7 PEA15 PECAM1 PELI3 PELO PER1 PET100 PEX11G PGBDF PGD PGM2 PHAX PHB1 PICALM PIGC PIK3CB PIKFYVE PITX1 PKLR PLAGL2 PLCB2 PLD1 PLEKHA4 PLPPR3 PNKD PNLIPRP2 PNMA8B PNPLA2 PNPLA7 PODN PODXL POFUT3 POGLUT3 POLR2A POM121 POR POTEH POU4F1 PPIB PPIF PPIP5K1 PPM1A PPP1R27 PRAG1 PRAMEF5 PRAMEF6 PRCC PRCD PRDM9 PREP PREPL PREX1 PRIMPOL PRKCA PRKCSH PROCR PROP1 PROS1 PROSER2 PRR22 PRR23A PRR5 PRRC2A PRTN3 PSAP PSMB10 PSMB3 PSMB7 PSMD14 PSMD7 PSTPIP1 PTBP1 PTCHD3 PTGS1 PTPMT1 PTPN9 PTPRB PTPRCAP PTPRD PTPRN PTPRR PXK PXN PXT1 PYCR1 PYDC1 PYGB QPRT QSOX1 R3HDM2 RAB24 RAB34 RAB4A RAB5C RABAC1 RAD21 RAD50 RALBP1 RANGRF RAPGEF2 RASGRF2 RBAK RBM26 RBM3 RBM34 RBM39 RBM42 RCN1 RCN2 RDH8 REL RELL1 REM2 RESP18 RGL3 RGPD4 RGS11 RGS20 RGS22 RHOH RHOT1 RHOV RIMBP3B RIMBP3C RIMKLB RIMS4 RITA1 RMI1 RMND1 RNASEK RND2 RNF138 RNF141 RNF145 RNF215 RNH1 RNPS1 ROBO4 ROMO1 RP2 RPL14 RPL18 RPL18A RPL28 RPL3 RPL30 RPL35A RPL36A-HNRNPH2 RPL5 RPL6 RPN1 RPS19BP1 RPSA2 RREB1 RSRP1 RTCA RTL1 RTL10 RTRAF RTTN RUSF1 SACK1B SALL3 SALL4 SAMD4B SASH3 SBK1 SCAF1 SCAP SCARA5 SCARF2 SCART1 SCD SCGB1A1 SCMH1 SCN3A SCNN1D SCUBE2 SCX SDC3 SDHA SDHAF1 SEC13 SEC22B SEC22C SEC31A SEC63 SEMA3A SENP6 SEPTIN1 SEPTIN12 SEPTIN8 SERPINB8 SERTAD1 SETD9 SEZ6 SF3B6 SFPQ SFT2D2 SH2B1 SH3BGRL3 SH3BP5L SH3D19 SH3GLB1 SHANK2 SHD SHH SHISA2 SHROOM3 SIGLEC10 SIGLEC11 SIGLEC15 SIRAL2 SIRPA SIRT4 SIX4 SLC12A3 SLC16A13 SLC16A14 SLC22A23 SLC25A40 SLC25A44 SLC27A1 SLC2A12 SLC30A1 SLC30A10 SLC30A3 SLC35B1 SLC35E4 SLC35G4 SLC35G6 SLC38A1 SLC39A7 SLC39A8 SLC44A4 SLC46A1 SLC48A1 SLC52A3 SLC5A1 SLC6A17 SLC6A20 SLC6A8 SLC6A9 SLC7A10 SLC7A6 SLC9A2 SMARCA5 SMDT1 SMIM11 SMIM22 SMOC1 SMURF2 SNRPB2 SNX1 SNX24 SNX25 SNX6 SOAT2 SORCS2 SPATA31A1 SPATA31A6 SPCS1 SPDYE8 SPHK2 SPINT1 SPRY2 SPTBN4 SRCAP SRM SRRM1 SRSF4 SRSF9 SSC5D SSX2 SSX2B STAC2 STEAP4 STIP1 STK11IP STK17B STK3 STON1 STPG4 STRN3 STXBP2 STXBP4 STXBP5L SUFU SUGP2 SULT1A2 SUN3 SUOX SUPT20HL1 SUPT5H SVBP SWAP70 SYNCRIP SYNGR2 SYT1 TACC1 TARP TBC1D1 TBC1D22A TBCD TBX19 TBX2 TCEAL8 TCF15 TCF23 TENT4A TESMIN TESPA1 TFAP2B TGFBR3L TGIF1 TGOLN2 THAP10 THNSL2 THOC5 THRAP3 TIFA TIMM10B TIMM50 TLE5 TLNRD1 TLR3 TM9SF3 TM9SF4 TMC4 TMC5 TMCC3 TMED9 TMEM154 TMEM203 TMEM216 TMEM231 TMEM232 TMEM270 TMTC2 TMUB1 TNFAIP2 TNFRSF13C TNFRSF1B TNFSF12 TNPO2 TOM1L1 TOP6BL TOR1AIP2 TPBGL TPI1 TRAPPC1 TRAPPC12 TRAPPC3 TRIM38 TRIM46 TRIM61 TRIM67 TRIM71 TRMT61B TRPV1 TRPV3 TSC2 TSC22D1 TSEN54 TSKS TSPYL2 TTBK1 TTC34 TTC9 TUBA3E TUBB4A TULP1 TULP2 TXLNA TXNDC17 TXNIP UBA1 UBE2D3 UBE2F UBXN2B ULK4 UMOD UNC119 UNC80 UPK3A UQCRFS1 USHBP1 USP6 UTF1 UVSSA UXT VAC14 VAMP2 VAMP4 VAV1 VIPAS39 VIPR2 VNN2 VOPP1 VPS13A VPS37D VPS8 VSTM4 VWA1 WAS WBP1L WDR48 WDR53 WDR64 WDR76 WDR83 WDR83OS WDR91 WDR97 WNT3A WNT9A WSCD2 WWP2 XIRP1 XPNPEP3 XRCC6 YLPM1 ZBED6 ZBTB42 ZBTB8B ZC3H7B ZFP64 ZFP82 ZFR2 ZFTA ZHX3 ZIC5 ZNF101 ZNF148 ZNF180 ZNF226 ZNF260 ZNF264 ZNF267 ZNF280B ZNF282 ZNF311 ZNF345 ZNF347 ZNF383 ZNF398 ZNF414 ZNF469 ZNF500 ZNF503 ZNF512 ZNF517 ZNF548 ZNF558 ZNF582 ZNF596 ZNF610 ZNF628 ZNF706 ZNF775 ZNF786 ZNF800 ZNF813 ZNF831 ZNF84 ZNF841 ZNF853 ZNHIT6 ZSCAN10 ZSCAN18 ZSCAN20 ZSWIM8 ZW10 ZXDC
